Source: Rummagene, which extracts columns of genes from supplementary tables. Genes are given as human symbols even where the study used another organism, and not in the table's order.

Genes (6): CLDN1 HMOX1 MUC2 NQO1 OCLN TJP1
Column: 40104_2025_Article_1246.nxml-Table_2-Gene_names

Paper: PMC12333254
